Paper: PMC12027507
Gene lists read by software from the paper's tables and supplementary files (Rummagene). Names were converted to human gene symbols, whatever the organism studied; row order is not kept.

Column: insects-16-00393.nxml-Table_1-Primer
Genes (7): ARR3 ARRB1 ARRB2 RPL12 RPS2 SERPINH1 UQCC1
